Source: Rummagene, which extracts columns of genes from supplementary tables. Genes are given as human symbols even where the study used another organism, and not in the table's order.

Genes (80): LEP WNT4 AKR1C4 HDAC8 MAMLD1 NMT2 SEMA3A CUL4B LHCGR BMP7 AKR1C1 TDRD7 DUSP6 POR TACR3 KISS1 LHX3 STAR FGF17 HESX1 LHFPL5 POLR3A WT1 GATA4 AKR1C2 FGF8 HSD17B4 HSD17B3 SOX3 WDR11 PROKR2 PROK2 MAP3K1 NR0B1 MID1 FLRT3 NR5A1 FGFR2 CHD7 DMRT1 NLGN4X SRY ESR2 LHX9 FSHR KISS1R NSMF PAX2 SOX2 AR BMP15 BNC2 ATRX TAC3 LHB SRD5A2 BMP4 HSD3B2 HOXB6 HOXA4 CYP11A1 GNRH1 CYB5A IL17RD DHH RSPO1 CBX2 GNRHR FGFR1 WWOX TUBB3 PALM2AKAP2 HS6ST1 PROP1 ATF3 ANOS1 PSMC3IP SPRY4 SOX9 SOX10
Column: srep44536.nxml--Gene
Caption: Variants suspected to relate to the patient’s condition are listed in **Table 3**  Details of genetic variants detected in DSD patientsGeneSRD5A2c.607G > AP22P28c.656delTKAL1P32NR0B1GNRHRc.415C > TARPROKR2II. Genetic variants in patients with undetermined molecular diagnosisWDR11BMP4DMRT1SEMA3AAKR1C4NR5A1

Genes (10): NR5A1 DMRT1 ANOS1 GNRHR PROKR2 BMP4 AR NR0B1 WDR11 SRD5A2
Column: srep44536.nxml--Current_study

Genes (12): AKR1C4 NR0B1 GNRHR ANOS1 PROKR2 SEMA3A WDR11 AR NR5A1 BMP4 DMRT1 SRD5A2
Column: srep44536.nxml--I_Genetic_variants_in_patients_with_a_likely_molecular_diagnosis

Paper: PMC5353765
